Paper: PMC12682626
Source: Rummagene, which extracts columns of genes from supplementary tables. Genes are given as human symbols even where the study used another organism, and not in the table's order.

Column: Table_1.docx-0-Marker
Genes (7): CXCR3 PTPRC CD4 CCR7 CCR6 IL7R CD8A
